Source: Rummagene, which extracts columns of genes from supplementary tables. Genes are given as human symbols even where the study used another organism, and not in the table's order.

Genes (27): ACOT2 ALPK3 BRD10 CAPN3 CNTN5 CRYZ DPP7 GPX7 H1-0 HSPA2 LGALS3 MYBPC3 MYH15 MYH4 MYH6 MYH7 MYL3 MYOM1 MYOM2 NT5DC3 OXSM PIBF1 PYCR1 SLC16A3 SYPL2 TRIM63 WDR43
Column: cir-146-1674-s004.xlsx-Tab2dICdIC_DEproteins-Gene_Symbol_x

Genes (263): AASS ACAD11 ACE2 ACOT11 ACOT2 ACP3 ADAMTS1 ADHFE1 AFAP1 AHCYL1 AHNAK2 AK4 ALB ALDOC ALPK3 AMACR AMT ANK2 ANPEP ANXA6 APOC3 APOE ARHGEF1 ARHGEF16 ARPC1B ART5 ASAH1 ASNS ATP1B2 ATP5F1E ATP5ME ATP5MJ ATP5MK ATP5PD ATRN BAX BIN1 BRD3 CACHD1 CACNA2D2 CALM1 CAPG CAPN3 CASQ2 CAVIN2 CBR1 CCDC90B CD2AP CDH13 CHCHD3 CHCHD4 CHRM2 CLYBL CNBP CNN1 CNN3 CNOT12 COL6A1 COL6A3 COMTD1 COPE COQ8A COTL1 COX7A2L CPQ CPVL CSRP1 CTSZ CTTNBP2NL DCK DCLK2 DCTPP1 DIAPH3 DKK3 DLST DMAC1 DNAJB9 DNAJC9 DPYSL2 DPYSL5 DSC2 ELAPOR2 EMILIN2 ENO1 ENO2 EPPK1 EPS8 ERO1A ESYT1 FAM114A1 FAS FHIT G6PD GCA GNAO1 GNPNAT1 GOT2 GPX7 HECTD2 HHATL HLA-A HMGB2 HMOX1 HSPA2 HSPE1 HTRA1 ICAM1 IGDCC4 IKZF4 INPP5F ITGA9 JPT1 KDM3A KGD4 KLHL31 KNTC1 LAMA1 LAMP1 LAMTOR5 LBH LCOR LDHA LMCD1 LUC7L3 LYRM7 M6PR MCUR1 MDH2 MDK MFGE8 MICAL2 MIER1 MME MRPL53 MT-CYB MVP MYBPC3 MYH15 MYH6 MYH7 MYH7B MYL3 MYL4 MYOM1 MYOM2 NAT1 NCALD NDRG4 NEK1 NHLRC3 NIBAN2 NIPSNAP3A NLRP2 OBSCN OCIAD2 P4HA1 PARP9 PCCA PCCB PDE12 PDK2 PDLIM3 PDLIM4 PEA15 PGGHG PGK2 PLCB4 PLGRKT PLOD1 PM20D2 PNISR PNP PNPO POGLUT3 POSTN PPIG PPL PPP1R13L PPP1R3A PPP2R5A PRDM16 PRNP PRPF38B PRSS35 PTPN6 PTPRK PUS7 PYCR1 PYROXD2 QNG1 RAB11FIP1 RALGAPA2 RAP1GAP RAP1GAP2 RBM39 RBMXL1 RCC2 RNF213 RPL19 RPS27 RPS6KA1 RPS6KA3 RSRC1 S100A16 SARM1 SELENOW SERINC1 SERPINB1 SFRP1 SLC16A1 SLC1A3 SLC1A5 SLC25A10 SLC25A21 SLC27A3 SLC2A4 SLC39A14 SLC4A7 SLIT3 SMPDL3B SMYD1 SNAP91 SOD2 SPHKAP SPOCK1 SPTBN1 SRCAP SREK1 SRSF11 STAT1 STUM STXBP2 SUB1 SUGCT SULT1A1 SYNPO SYPL1 TAGLN TFAM TIMCC TMEM163 TNNT1 TOMM22 TOMM40 TOMM7 TPM2 TRIM21 TRIM63 TRIP10 TSPAN2 TSPYL5 TTYH1 TUBA1C TUBB2B UHRF1 UQCRB UQCRQ VDAC2 VSNL1 WDHD1 WDR77 WNK2 ZFAND2B
Column: cir-146-1674-s004.xlsx-Tab3insdel_DEproteins-Gene_Symbol_x

Genes (24): AFF1 CAT CAVIN4 CNTN1 COMT FUCA2 GABARAPL1 HS6ST1 ITGB3 LRRC32 LYNX1 MB NBEAL1 NECAB3 NKIRAS1 PLSCR1 PNPO SET SLC44A4 THEM6 TTN TXNRD2 VTN ZNF525
Column: cir-146-1674-s004.xlsx-Tab5sICsIC_DEproteins-Gene_Symbol

Genes (11): ADAD1 ALPK3 AMT LRRC2 MYH2 MYH6 MYL3 MYL7 MYOM1 OCIAD2 STING1
Column: cir-146-1674-s004.xlsx-Tab6deldel_DEproteins-Gene_Symbol

Genes (692): AAAS ABCC1 ABCF1 ABI2 ABL2 ABLIM1 ACAP2 ACIN1 ACLY ACSS2 ACTL6A ADAM9 ADAR ADCY6 ADD1 AFDN AGFG1 AHCTF1 AKAP1 AKAP10 AKAP12 AKAP17A AKT1S1 ALKBH5 ALPK3 AMOT AMOTL1 AMPD2 ANAPC1 ANK2 ANKRD17 ANKRD54 ANLN APBB2 APC API5 APIP APPL1 ARFGEF2 ARGLU1 ARHGAP1 ARHGAP17 ARHGAP19 ARHGAP21 ARHGEF12 ARHGEF18 ARID3A ASH2L ATP11C ATR ATRX ATXN2 ATXN2L BACC1 BAG6 BAIAP2L1 BAZ1B BCL2L2 BCL9 BCLAF1 BCOR BCR BET1 BICD2 BOD1L1 BRD2 BRD3 BRD4 BRMS1 C1orf35 C2CD5 CAD CALD1 CANX CAP1 CAP2 CARHSP1 CASC3 CBX1 CBX3 CCDC137 CCDC167 CCDC86 CCNK CCNL1 CCNL2 CCNT2 CCNY CD2BP2 CDAN1 CDC23 CDK1 CDK11B CDK12 CDK16 CDR2 CDS2 CEP170 CETN2 CFL1 CHAMP1 CHCHD3 CHD4 CHEK1 CIC CLASP1 CLASRP CNOT12 CNOT2 CNOT3 COIL COPB2 CPSF4 CPSF7 CREBBP CRKL CSNK1A1 CSNK1E CSTF2 CTNNA2 CTNNAL1 CTNNB1 CTNND1 CTPS1 CTTN CUL3 CUL4B DAB2 DBN1 DCP1B DCUN1D5 DDX21 DENND4C DFFA DHX29 DKC1 DLG5 DMAP1 DNAJC2 DNM1L DOCK7 DSN1 DTD1 DTL DYNC1LI1 DYRK1A EBAG9 ECPAS ECT2 EEF1D EEF2K EIF2A EIF3CL EIF3G EIF3J EIF4B EIF4EBP1 EIF4G1 EIF4G2 EIF4G3 ELAVL1 EMD EML1 EML3 EML4 EMSY ENAH ENSA EP300 EP400 EPB41L2 EPB41L3 EPRS1 EPS15L1 EPS8 ESYT2 EXOC1 FAM117B FAM234A FAM76B FANCD2 FANCE FANK1 FARP1 FBXL20 FIP1L1 FKBP15 FLNA FLNC FNBP4 FOXC1 FOXK1 FOXK2 FTH1 FUBP1 FYTTD1 G3BP1 G3BP2 GAPVD1 GATAD2B GIGYF2 GLCCI1 GNAS GOLGA4 GORASP2 GPALPP1 GPATCH8 GPRIN1 GRB10 GTF2F1 GTF3C1 GTF3C2 GTPBP1 GTSE1 H1-0 H1-10 H1-2 H1-4 HACD3 HCFC1 HDAC4 HDGF HELZ HIRIP3 HJURP HMGA1 HMGA2 HNRNPA2B1 HNRNPA3 HNRNPAB HNRNPC HNRNPH2 HNRNPK HNRNPM HNRNPUL1 HNRNPUL2 HSF1 HSP90AA1 HSP90AB1 HSPA1A HSPB1 HSPD1 HSPH1 HTATSF1 IGF2BP1 IGF2BP3 ILF3 INTS1 IRF2BP1 IRF2BP2 IRF2BPL IRS4 ITPRID2 ITSN1 IWS1 JPH1 JPT1 JUND KCNK12 KCTD12 KCTD15 KHSRP KIDINS220 KIF1B KIF1C KIF21A KIF23 KIF4A KLC1 KLC2 KLC4 KMT2A KMT2D KRI1 KTN1 LARP1 LARP4 LARP4B LARP7 LATS1 LBR LDB1 LEO1 LIG1 LIG3 LIMA1 LIN52 LMNA LMNB2 LMOD1 LRRC47 LRWD1 LSM12 LSM14A LZTS2 MAGI3 MAP1A MAP1B MAP1S MAP2K2 MAP3K20 MAP3K3 MAP4 MAP7D3 MAPK14 MAPK6 MAPT MARCKS MARCKSL1 MARK2 MATR3 MCM2 MCM3 MCRIP1 MDC1 MED1 MEPCE MFF MGA MICAL3 MICALL1 MID1 MIDEAS MIER1 MIOS MKI67 MLF2 MLLT1 MMACHC MPDZ MPP2 MSANTD2 MSH6 MTA1 MYBBP1A MYEF2 MYH10 MYH9 MYL12B MYO9B N4BP1 NANS NASP NBN NCAPD3 NCAPH2 NCKIPSD NCOA2 NCOR1 NCOR2 NECTIN3 NEDD4L NEFM NELFE NEXN NF1 NHERF1 NKAP NMT1 NMT2 NOLC1 NONO NOP2 NOP56 NPM1 NRDC NSD2 NSUN5 NTHL1 NUCKS1 NUCLEOLIN NUMA1 NUP155 NUP210 NUP214 NUP88 OBI1 OSBPL11 OSBPL3 OSBPL6 OTUD4 OTUD5 OXSR1 PABIR1 PABIR2 PAGR1 PAICS PAK1 PAK2 PAK4 PALLD PALM PALM2AKAP2 PANK2 PAPOLA PARD3 PARN PARP1 PATL1 PAXX PBDC1 PBRM1 PCBP2 PCDH7 PCIF1 PCYT1A PDAP1 PDCD4 PDHA1 PDLIM1 PDLIM4 PDPK1 PDS5A PDS5B PDZD8 PEA15 PELP1 PFKFB3 PFKP PGM1 PGM2L1 PGRMC1 PGRMC2 PHACTR4 PHC3 PHF3 PHKB PI4KB PKN1 PKP4 PLEC PMS2 PNISR PNN POGZ POLDIP3 POLR1G POLR2A POU2F1 PPA2 PPAN PPFIA3 PPHLN1 PPIG PPP1R10 PPP1R12A PPP1R13B PPP1R9B PRDM2 PRKAA1 PRKAB2 PRKAR1A PRKCD PRKD1 PRKD2 PROSER2 PRP4K PRPF38A PRPF38B PRPF40A PRRC2A PSIP1 PSMA3 PSMD1 PSMD2 PTBP1 PTDSS1 PTPN1 PTPN12 PTPN13 PTTG2 PUM2 R3HDM1 R3HDM2 RAB11FIP1 RAD23B RAI1 RALBP1 RALGAPA1 RALGPS2 RALY RANBP2 RANBP3 RAPGEF2 RAPGEF6 RASAL2 RAVER1 RB1 RBBP6 RBBP8 RBL2 RBM10 RBM14 RBM15 RBM15B RBM17 RBM25 RBM26 RBM27 RBM39 RBM8A RBMX2 RBMXL1 RCAN1 RCC1 RECQL4 RELCH REPS1 RFC1 RIF1 RNF169 RNPS1 RPL34 RPS3 RPS6KB1 RPTOR RRBP1 RREB1 RRM2 RRP1B RSL1D1 RSRC2 RTN4 SAAL1 SAFB SAMHD1 SATB2 SBF1 SCAF1 SCAF11 SCAF8 SCML2 SCRIB SEC16A SEC31A SEC62 SET SETD2 SGPP1 SGTA SH2D4A SH3GL1 SIN3A SIRT1 SKIC2 SLC16A1 SLC38A1 SLC4A1AP SLC4A7 SLC6A15 SLTM SLU7 SMARCA4 SMARCA5 SMARCC1 SMC5 SNRNP70 SNTA1 SNTB1 SNTB2 SNW1 SNX2 SON SP4 SPAG9 SPEN SPTAN1 SPTBN1 SRFBP1 SRP72 SRRM1 SRRM2 SRRT SRSF1 SRSF11 SRSF2 SRSF3 SRSF5 SRSF6 SRSF7 SRSF9 SSB STIP1 STK10 STK11IP STMN1 STRIP1 STRIP2 STUB1 STX4 SYAP1 SYMPK SYNRG TAF12 TAOK1 TARS1 TBC1D10B TBC1D4 TCEA1 TCF20 TCOF1 TEPSIN TERF2 TERF2IP THOC2 THRAP3 TJP2 TLE1 TLE3 TLE4 TMEM245 TMPO TMX1 TNIK TOM1L1 TOPBP1 TOR1AIP1 TP53 TP53BP1 TP53BP2 TPI1 TPR TPX2 TRA2A TRAFD1 TRIM28 TSLIG2 TTK TTLL12 TUT4 U2AF2 UBA1 UBAC1 UBAP2L UBE2E3 UBE2J1 UBE2O UBN2 UBR4 UBR5 UBTF UIMC1 UNG USF2 USP10 USP15 USP24 USP36 USP42 USP8 UTP20 VCPIP1 VDAC1 VDAC2 WAC WDR4 WDR43 WDR44 WDR77 WEE1 WIZ WNK2 WRNIP1 XPO4 XRN2 YAP1 YBX1 YEATS2 YTHDC1 ZBTB21 ZC3H11A ZC3H13 ZC3H18 ZC3H4 ZC3HAV1 ZC3HC1 ZCCHC8 ZFC3H1 ZFP91 ZMYM4 ZMYND8 ZNF318 ZNF48 ZNF521 ZNF579 ZNF622 ZNF687 ZNF740 ZNF768 ZNF800 ZRSR2 ZYX
Column: cir-146-1674-s005.xlsx-Tab1ALPK3_HEK293T_phosphopep-gene_symbol

Paper: PMC9698156
